Paper: PMC6597895
Gene lists read by software from the paper's tables and supplementary files (Rummagene). Names were converted to human gene symbols, whatever the organism studied; row order is not kept.

Column: EVA-12-1096-s002.xlsx-Sheet1-Gene_Locus_symbol
Caption: to selection in cattle and our investigation of native breeds (see Supporting information Table **S2**)  Click here for additional data file
Genes (675): NETO1 CPNE3 SLC51A FAR2 TBC1D9 CTNND1 LYST OTUD3 SUGCT MBD5 RBM23 NAALADL2 TBC1D4 CCDC166 PTPN1 FAM184B SCLT1 RNF157 SASH1 CROT ARNT2 FBXO41 KIF2C MYOM3 FCHSD2 RANBP2 TAFA1 LMNTD1 RIN3 PINX1 B3GALT1 ZBTB20 CUX1 PGAP4 KLF7 ARHGEF10 ELMO1 SORCS3 ZNF541 TENM3 IMPG1 MLKL TTC28 RXRG CDH6 CD9 FRMD4A ZWILCH METTL14 MYOCD SIL1 SLC38A6 FGF14 COL14A1 VGLL4 DPYSL3 NBEA HELLS BID ADCK1 LIN52 PRKD1 RNF217 PRKCB KLHL29 CDH12 ATP9A UBR5 GALNTL6 RNF175 ALG9 FAM135B PPP1R1C KCNIP1 RPS6KA4 SOS2 GNAQ DPYD ARHGAP8 ERMAP LEF1 SLC5A1 LUZP2 FBLN7 MARCHF11 PATE1 EFTUD2 GPR35 KIF1A SNX16 SIRAL2 ZNF775 TOGARAM1 SMYD3 FLRT2 FXN NEBL CDH10 AFAP1L2 CHUK ETNK1 LDB2 HS3ST5 ADAMTS12 HPSE2 VAV2 SSBP3 FGF12 TJP2 GABRP ALDH9A1 RMDN3 DAB2 PFKP KIF23 USP18 MANBA CFAP43 RANBP9 SGCD CAPZA2 DIS3L2 TRAF3IP2 MTTP CLNK UNC5C ACOXL ENOX1 CHSY3 BCL2L14 ESRRG SIRAL1 ZBTB7C FLT1 PTK2 INTS9 TXNDC16 ASIC2 PHLPP1 LRRK1 LARP4B FSTL5 STIM2 ARID5B NFKB1 SLC4A4 NOSTRIN BARD1 TNR PIP4K2A LRFN5 CCDC80 MSI2 APELA TMEM132D MAPK10 MAML2 ZNF804A TRAK2 DBT HIVEP3 SKAP2 AFF3 CDC14B PRR5L HES3 PLCL1 RASEF KCNK9 PDE1A FH RALYL KSR2 KYNU PLCXD3 XKR9 ADAM33 MECOM DPP4 SLC23A2 TIFA PLD5 RUNX2 FAP GALNT9 ADAMTSL3 CNBD1 GRM5 FLG NPHP4 OTOG TP53BP1 F10 SLC6A12 LARP1B FBN1 ATP6V0A2 MEAK7 LURAP1L SPEF2 SLC8A2 CRYGD GRIN2B USP7 CEP164 PPP2R2B SLC35D2 LIPC TNS3 TTLL9 LRP6 IL23R TENM4 UBE2E3 SDC2 ZNF532 CEP57 SPATA13 LINGO2 KCNN2 EXOC6B PRDM16 MAPKBP1 FGGY IPO11 RET OXCT1 QTMAN CERT1 AHCY ADAMTS16 EDIL3 PALM2AKAP2 ZNF691 STAU2 MGAT4C HPS5 MED12L CRACR2A EIF3J MAP3K7CL COL25A1 RORA NTRK2 HOOK1 GUCY1A1 DLG1 ELL2 GSTM1 ITPR2 RBM47 COL17A1 FBXW7 LSAMP SLIT2 FAM76B SLC41A1 SDCBP2 DIXDC1 PRKG1 CDK14 AEBP2 CMTM8 TCF7L2 MYBPC1 SAFB2 RIMS2 FGD3 CFAP44 FAM227B CDH4 ABCC8 ERG WDR43 GPR155 RBFOX1 TMEM182 NEK3 UBLCP1 RPL30 TOX3 GPC1 ACBD6 ME1 ITGA6 SPINT1 MEGF11 TRIM55 PALMD LIPK VPS50 ANO4 GSKIP CDH13 NOS1AP TNFSF15 TSC22D2 TNRC6C KIAA1549L EIF2AK4 BMP7 PDE11A ADAMTS3 PTPRN2 CNTNAP2 RASSF8 TENM2 TNIK TMPRSS15 SNED1 CNTN1 TRPC3 ATP1A1 RBM46 NDFIP2 PCDHA10 CNTN5 MCC KCNIP4 ADAMTS14 FRK SLC36A1 PARP8 DAPL1 DNHD1 ADAM22 CTIF PAX2 ANXA11 RGS10 MFF CLIC4 RCSD1 DPH6 PARD3B BPIFC KIAA0586 PHLDB2 TNIP2 HDAC9 CDKL4 PTPRD RBM17 CCDC112 LRRC2 LTN1 CEP128 BBX FBXL7 KCND2 SCEL CHD1L SUFU MTRF1L SEMA5A ASTN1 RPTOR FOXP1 LOXL1 BCAR3 ADGRE3 RYR3 TMEM248 NEK5 TSPAN16 SLC12A6 MAP6 IRAG2 BHLHA9 TIAM1 KCNH5 NPAS3 TMEM260 MRPL42 FMN1 KIAA1614 PDGFD GNB1 BTLA TRPV4 OLFM1 RNF144B ZP2 ABCB9 ATXN3 TNN UNC80 F13A1 NIF3L1 NUDCD3 IDNK GRIK1 BIRC5 LRRC34 PES1 CALN1 ARHGAP42 CCSER1 ZNF579 IL16 ROS1 EBF1 ABCA1 NCKAP5 ATRNL1 COL5A1 UNC13C PPARGC1B TRAPPC9 ERCC6L2 SUSD1 ZNF518B TTN ROBO1 SDCCAG8 FOXN3 DRC11 KRT31 ROR2 ABCC11 UMAD1 PHLDB3 TOM1L1 SAPCD2 ATG10 ASTN2 WHRN PFKFB2 MATN4 TLN2 FBXO21 CTBP2 CRBN AMMECR1L SHROOM3 FLNB ARL4C CERS6 ADARB1 HACE1 SYNE2 LRP2 TPST1 QSOX2 PIKFYVE SPART HSDL2 TMTC1 KIAA1671 PPP3CA COL8A1 EPHA6 NFATC2IP NCK2 SLC26A4 MYO16 VWA3B ERC1 KALRN LRMDA LDLRAD4 COL6A5 SMURF1 NEGR1 RNF24 GRM3 DZIP1 VPS39 ELP4 NKAIN3 TLE4 ANKS1A DPYSL5 HOMER1 TMEM184C DGKE OTUD7B MTFR1 VAV3 CADM2 DPP6 GABRB1 CTNNA3 PTGFRN PDGFRB MYO3B SPMAP2 CEP112 XRCC4 BTC NWD1 PPFIBP1 SLC4A7 UBAC2 NEDD4 TRPM6 ABCG2 CCDC66 BMP1 MTRR KLHL32 FIGN KHDRBS2 TNFSF18 SNTB1 MAP2K4 LHX6 E2F7 IFT57 MLH1 TBC1D12 PLA2G4E STK38L WSB2 PCDH7 GFRA1 ANKRD31 SIDT1 AGTPBP1 SMAD5 PCDH15 GAB2 ZFPM2 GRM7 TEP1 HYDIN RGS5 MAGI1 SPTLC3 NCALD GLRA1 CTNND2 GRM1 DYRK1A SEL1L2 NKAIN1 MICAL3 THSD7B WDR17 WASHC3 ZBTB9 CDK12 ARHGAP24 NELL1 CLSTN2 GRAMD2B RYR2 TRA2B PRICKLE2 IGF1 MFSD6 ST6GALNAC3 PRKCA FRA10AC1 EVA1C SNX31 MOB3B PARD3 PLPPR5 LGI1 MGMT GPR161 IVD PANK1 AKT3 IARS1 PLCB1 NCAM1 FBLN2 SKIC3 NOTCH4 PPP4R3B RAPGEF5 TMTC2 ARHGAP10 EIF5B MYO10 CEMIP2 HERC4 RXFP1 OBSCN ADSL NPR1 POLE4 GALNT18 SLC18A1 ADAM23 ARHGEF28 ACTN1 SENP6 ATP8A2 DENND5B GPBP1L1 GBP6 RBFOX3 LGALS2 RAD51B PCED1B WWOX CDK13 MGAT5B MDN1 DDX31 TEK CATSPERD ZNF385D PLEKHG1 ADGRA3 TFDP2 SCAI CATSPERE SFXN5 STXBP6 SOX5 CDC42EP1 NDUFA10 EIF4G3 SLC38A4 PDGFC INSR TMEM221 UNC79 CASC3 RTN1 ATP13A4 KCNJ3 ARHGEF3 NR3C1 PIGK AMOTL1 ZNF462 PREP HSD17B12 KMT5C LRRC8C MDGA2 GAP43 NAV3 MORN3 GJA10 RNF180 JADE1 ZSWIM5 CRISPLD1 GABRA4 LHFPL2 OSBPL6 DTD1 NMT1 SLC39A11 GPC6 TRIM9 KIAA0753 PDE4D INTU SLC8A1 ADGRL3 BLMH CGNL1 MVB12B MYZAP MDM4 PIK3C2G PEX5L DSCAM ARHGEF10L MACROD2 DAB1 FAM228B PRRX1 CSMD1 STXBP5L CMC1 THBS4 TTC29
